Paper: PMC7205324
Gene lists read by software from the paper's tables and supplementary files (Rummagene). Names were converted to human gene symbols, whatever the organism studied; row order is not kept.

Column: NIHMS1543228-supplement-1.csv--Symbol
Caption: effect sizes in IGAP. A total of 19,630 SNPs were included in the nMT-PRS (**Supplementary Table 1**)
Genes (1089): SERHL2, NT5DC3, REXO2, GUF1, OGDHL, FKBP8, SLC25A12, NDUFA13, CPT2, IDE, GCDH, CLYBL, MYG1, COX8C, ME3, NFS1, MRPL3, SFXN3, SLC30A9, SLC25A19, PCCB, PRORP, CCDC90B, SUCLG1, NDUFB5, ECSIT, L2HGDH, SLC25A31, ABCA9, NGRN, TDRKH, ABCB10, ACOT2, TIMM21, STOM, AGK, SLC25A46, MRPS22, MRPS5, COA5, OGDH, HADH, MRPL45, PRODH2, ETHE1, MTERF1, CMC1, KYAT3, TFB1M, COX5B, ARMC10, MPC2, SHMT1, NIPSNAP2, MARS2, PSTK, TSTD3P, LYRM7, SLC25A21, COA8, HARS2, MTX2, NUDT19, VDAC2, CHCHD1, HSPB7, MPC1, AADAT, AASS, MRM2, NME3, YME1L1, CKMT1A, MISO1, TIMM10, MRPL34, HSD17B4, SLC22A4, PREPL, SPR, TMEM70, ARF5, WARS2, PAICS, BDH1, MTCH1, ATIC, ADCK1, ABHD10, TRIT1, BAK1, TMBIM4, ANGEL2, DTYMK, CLIC4, MDH1, ACAD10, MPST, ACOT7, NDUFAF6, MRM3, RAB35, ALDH5A1, FASN, PGAM5, FXN, MTARC1, SDHC, SLIRP, ENDOG, MRPL53, NEU4, SQOR, BCL2L13, DBI, KIF1B, NCOA4, TRUB2, GPD2, MMAB, HSD17B8, ATP5MC3, ACACB, DMPK, SLC25A44, ATP5MC1, CRYZ, LDHB, OXLD1, DGUOK, CHCHD4, COX20, FASTKD4, CPOX, ACAA2, MRPL22, SLC16A1, DCAKD, C15orf61, PTPN4, COQ3, PDP1, HSDL2, GLRX2, SLC25A25, MTG1, LYRM2, MTERF3, COQ2, TOMM22, ATP5MK, XPNPEP3, HIBCH, GRPEL1, ATP5MG, AIFM3, COX6B1, CYB5R3, CKMT2, DMAC2, RSAD1, SDHD, SND1, NCEH1, RPUSD3, TIMCC, NDUFAF3, CRY1, MSRB2, GATM, MTPAP, TMEM65, COX7C, UQCRFS1, FTH1, ATP5F1E, ACAT1, RBFA, TIMM29, SLC25A45, TST, TRMT11, MRPL36, MRPL43, GATD3, RARS1, HIBADH, TFB2M, VARS2, ALDH6A1, PRDX6, TSFM, HMBS, MRPS27, IDH1, MRPS21, LETM2, PEX11B, FAM185A, IARS2, C8orf82, HIGD2A, SLC25A33, MICU1, MCCC2, MRM1, FHIT, MRPS33, NDUFAF1, SLC16A7, ACADS, MRPL55, MRPL57, EHHADH, ELAC2, ALDH1L1, TOMM6, PGS1, PPWD1, ADHFE1, ACSL1, PRELID1, TTC19, ACAD11, ABAT, PCCA, BAX, UQCRC1, ACSS3, BCL2, ALDH3A2, NIF3L1, NDUFAF7, PNPT1, DNLZ, CA5A, MSRB3, PAK5, EXOG, ACO2, TIMM10B, ABCB9, LIAS, TOP3A, CBR4, MRPL58, TRMT10C, HMGCS2, GATB, AHCYL1, MRPS16, NDUFA3, TMEM126A, SLC25A42, ECH1, CBR3, OBSCN, RPIA, QDPR, NAXD, MRPL19, DHTKD1, BOLA1, HK1, VWA8, EPHX2, MRPL14, NDUFAF2, MTARC2, IVD, TOMM40, FASTK, ABCD3, ALKBH3, LIPT2, GCAT, AKR1B10, MOCS1, AMT, MGST3, AK3, BLOC1S1, CKMT1B, PSMA6, PXMP2, TEFM, C15orf40, DDAH1, PRDX5, NIPSNAP3B, HSPD1, MRPS10, MTRES1, NT5C, ACOX3, KARS1, NDUFB4, BID, SUPV3L1, AGPAT5, NME4, NDUFA5, COX7A2, PDSS1, TRAP1, PYCR2, PPA2, COA6, MRPS26, COA4, MTRFR, CMC2, TMEM14C, NIPSNAP3A, IDI1, PHB1, CHCHD7, ATXN2, CHCHD6, COX17, GSR, DHRS1, DNAJC11, AKAP1, MRPL39, MRPL10, GUK1, ACSL6, COQ5, DHX30, ARG2, SLC25A48, MTRF1, HEBP1, ATP5MC2, C5orf63, TIMM44, MRPS2, UCP3, PISD, ACP6, DNAJC28, RMND1, COX6A2, LAMC1, PKLR, AIFM2, TARS2, TIMM13, PANK2, MTX1, PRELID2, RHOT1, CCDC127, SFXN1, RPS14, BAD, MRPL54, MRPS9, CHPT1, PCK2, MRPL16, COQ8B, MCUR1, CHCHD2, THEM4, ACSM5, SETD9, C2orf69, TOP1MT, DHCR24, PLGRKT, MRPL32, NUDT6, LYRM9, SARDH, LACTB2, CDC25C, ATP5MF, NDUFB6, SLC25A24, RIDA, RNASEH1, UQCC1, ISCA1, SLC25A32, AGR2, MDH2, ALDH4A1, ALDH9A1, MTHFD1, NRDC, MRPL44, SLC25A4, BCKDHB, TOMM20, FDPS, SOD1, SFXN4, OCIAD2, RDH14, HINT3, NUDT8, SCP2, FLAD1, SLC25A30, TMEM177, NDUFAF8, KRT5, CYP27A1, PIF1, SIRT3, NFU1, FAHD2A, COQ4, CHDH, FECH, MPV17L, RAB11FIP5, AKAP10, TIMM9, QRSL1, FH, SPG7, UQCRH, NADK2, MRS2, CYC1, TCHP, FDXR, SPRYD4, OSGEPL1, ADCK2, PPIF, PNPO, SLC25A1, MRPL4, ATAD3B, GLUD1, GLDC, MRPS15, GTPBP3, DHRS7B, NAXE, LYPLA1, MRPL48, MTFR1L, PTCD2, TMEM205, PDHX, TRMT1, MPV17L2, ALDH18A1, COX19, DARS2, PTGES2, GOT2, TOMM70, STX17, ABCF2, COMTD1, MRPL18, CYB5A, MRPL51, MIMS1, GPI, SUCLG2, GLYAT, CHCHD5, NDUFC1, COX6B2, PRDX2, HEMK1, TIMM50, TOMM7, MRPL21, CISD2, SLC25A38, MRPL46, AKR7A2, BNIP3L, TXNRD1, LRPPRC, PARL, NDUFS2, ACCS, MTHFD1L, METTL15, PACSIN2, MRPL35, MRPL9, DMAC2L, OCIAD1, CHCHD10, GSTK1, TOMM34, LYRM4, GFM2, NDUFS1, BCL2L2, MRPS17, NLRX1, COQ7, MRPS25, MTHFD2, PTGR3, LIPT1, ATP5PF, PDK1, COX8A, ETFDH, BLTP2, TXN2, DUT, DNA2, TKT, SLC25A34, NDUFC2, GNG5, SLC25A15, TAMM41, MRPS18A, COX18, POLRMT, IDH3A, SUOX, SLC25A28, HINT1, ATP5F1B, ACADVL, SELENOO, MRPS35, DLST, ACSM1, NUCB2, MRPL42, LDHD, NDUFA9, ASAH2, OMA1, TPI1, ISOC2, RHOT2, NDUFS7, FASTKD2, MCUB, NARS2, TIMM17A, TMEM11, HIGD1A, SLC25A51, TUBB3, ABCD2, PICK1, ECI2, HSCB, ACSF3, MRPS18C, KMO, HSPA9, PRSS35, CLPX, NUBPL, MRPS34, CYP24A1, DECR1, DNM1L, FTMT, TSTD1, OSBPL1A, DGLUCY, IFI27, LARS2, CRAT, ABCA13, GPX4, D2HGDH, SDHAF2, PTCD1, MRPL12, GAPDH, FARS2, TSPO, SSBP1, UCP2, MRPS23, HMGCL, BNIP3, STARD7, GOLPH3, RMDN1, OXCT1, ME2, ATP5F1C, GADD45GIP1, HTRA2, PC, DUS2, NDUFAF4, ACSF2, SYNJ2BP, COX4I1, MTFP1, SLC25A22, ATP5PO, RPL10A, NDUFS6, RAB32, NDUFA6, MRPS6, MRPL20, UQCRQ, MMADHC, TFAM, ISCA2, EMC2, SECISBP2, NDUFAF5, PTRH1, MFN2, P4HB, NDUFA11, NUDT9, ACOT13, MRPL27, BCKDHA, ARL2, COX10, NDUFB8, MICU2, MTHFS, NDUFA8, UQCRC2, RCC1L, SDHA, METTL17, CHCHD3, PMPCA, TARS1, CCT7, CPT1B, SDSL, MRPS24, ACSM3, PDK4, CLPP, ECHS1, UQCR11, OXA1L, PTS, NT5M, VDAC1, COMT, ETFRF1, SLC25A20, ABHD11, PRXL2A, GFER, PDPR, SCO1, FBXL4, CASP8, MARCHF5, ACAD8, SLC25A47, OGG1, FIS1, IDH3B, COX4I2, DLD, TOMM5, NIT1, FKBP10, PINK1, MRPL52, DAP3, DUSP26, AGXT, ECI1, LYRM1, DNAJC15, SLC25A36, SARS2, SIRT5, SFXN5, MECR, NDUFV1, ALKBH7, SOD2, ACAD9, MIMS2, GLYCTK, CYP11A1, OXNAD1, PCBD2, TCAIM, FAHD1, MTFMT, NOA1, DEPP1, SDHAF3, SLC25A35, COX11, MRPS18B, SLC25A37, SAMM50, GPT2, MRPL24, NDUFA12, NDUFA7, MRPL47, MRPL49, MRPL11, TUFM, GFM1, AGXT2, MTO1, PARS2, MCCC1, AGMAT, CISD3, ETFB, FOXRED1, MIX23, YARS2, GDAP1, HSPE1, GRPEL2, MAVS, NUDT2, ALAS1, SLC25A41, TACO1, BCAT2, MRPS28, MRPL2, ATP5IF1, LYPLAL1, ATAD3A, PITRM1, COXFA4L3, MLH1, TRMT61B, PRELID3A, NDUFV2, MTIF3, NDUFV3, SLC25A10, MTCH2, TIMM23, MRPL15, ALDH1L2, COASY, MTIF2, COQ10A, UQCC4, CPS1, ERAL1, SCO2, ATPAF2, ECHDC3, NBR1, DHRS4, HSDL1, SDR39U1, TMEM143, LONP1, PDK2, ATP5F1D, COX16, RFK, NDUFB1, MRPL50, MRPL28, PNPLA8, ADCK5, RARS2, SCCPDH, HDHD3, MCU, MRPL38, COQ9, GCSH, NDUFB7, RCN2, PDE12, CISD1, PDSS2, OXR1, ACADM, GLOD4, GLS2, LETM1, MRPL23, NAGS, COQ10B, EEFSEC, IDH2, HAO2, MRPL41, MLYCD, CMPK2, HTATIP2, SDHB, MRPL33, CLPB, BOLA3, TRMU, MICOS10, PTPMT1, RPUSD4, SERAC1, COQ6, STOML2, ALDH1B1, PRELID3B, SUCLA2, COX15, COA1, ACAA1, NDUFS4, MGST1, NT5DC2, CEP89, ACLY, MCEE, SMDT1, PMPCB, PET117, GRHPR, MCAT, MTERF2, SPATA19, TMEM186, ISCU, MTERF4, KGD4, ACADL, CYB5B, NSUN4, GATC, FPGS, ETFA, RPS15A, GRSF1, ECHDC1, NDUFS3, VDAC3, TYSND1, NIT2, NDUFS8, COX6A1, BCS1L, MRPS31, AMACR, PTRH2, CYB5R2, MRRF, SLC25A16, UQCC2, TIMMDC1, ACYP2, PHB2, ATP5MJ, ACSS1, SNAP29, DNAJC30, BCL2L1, NNT, MIEF1, EARS2, PI4KA, C1QBP, NIPSNAP1, PLPBP, SLC25A40, METTL8, PUS1, CYP11B2, ALDH2, ME1, PDHB, NUDT5, BPHL, AK2, NMNAT3, PDP2, RECQL4, GSTZ1, HADHB, TK2, HDHD5, RMDN3, SLC25A39, CARS2, CPT1A, TCIRG1, GPX1, ATAD1, LONP2, AURKAIP1, MRPL1, OAT, IMMP2L, TXNDC12, DNAJA3, AUH, NTHL1, HOGA1, RPL35A, DHODH, MMUT, STOML1, PHYH, HINT2, CPT1C, GTPBP10, ACO1, FASTKD5, ATP5F1A, NDUFS5, TMEM126B, UQCRB, FDX1, POLDIP2, IMMT, COQ8A, FASTKD3, MTHFD2L, FABP1, NDUFB3, DIABLO, LAP3, CRLS1, FAM162A, DMGDH, OPA3, GLS, THG1L, STAR, AFG1L, MRPL30, SLC25A29, RDH11, SIRT4, FASTKD1, NDUFB10, DLAT, ACADSB, NDUFA10, TIMM22, ATP10D, SPATA20, PUSL1, SLC37A4, NDUFB9, ABCB6, SLC30A6, SUGCT, MFN1, SURF1, ACOX1, MTRF1L, NME6, SDHAF4, MALSU1, COX6C, MCRIP2, PARK7, ATP5ME, OPA1, SDHAF1, FDX2, SPTLC2, DNAJC19, SFXN2, MIPEP, AARS2, HK2, SLC25A11, SLC25A13, MACROD1, MRPS14, ALKBH1, COA3, METAP1D, PMAIP1, MRPS11, RDH13, MRPL37, MRPL40, PAM16, IMMP1L, PPTC7, MTFR1, CAT, SLC25A17, PDF, LDHAL6B, MICOS13, CYCS, LETMD1, PXMP4, DCXR, MGARP, OXSM, WDR81, NDUFA2, PET100, NSUN3, LACTB, ECHDC2, MRPL17, C6orf136, PYCR1, EFHD1, RAB5IF, HADHA, PRODH, GHITM, CYP27B1, MRPS12, TXNRD2, COX5A, ACSM2A, MFF, YBEY, IBA57, QTRT1, NDUFAB1, ABCB8, TRNT1, MUTYH, NDUFB2, COA7, GLRX5, MTG2, ACACA, CS, ALDH7A1, RPL34, POLG2, RPS18, MGME1, SLC16A11, SLC25A18, COX14, ATP5PB, PDHA2, PPM1K, ATP23, SLC25A23, SEPTIN4, TOMM40L, COX7A2L, COXFA4, SLC25A27, ROMO1, DELE1, GSTO1, COX7A1, NUDT13, METTL5, MMACHC, POLG, RTN4IP1, PYURF, PRDX3, ATP5PD, CCDC51, CROT, THNSL1, MPV17, AK4, MRPS30, BCKDK, UCP1, ARMS2, DBT, UQCR10, GPAM, SLC25A3, NLN, MSRA, SHMT2, ATPAF1, MUL1, AFG3L2, MRPL13
